Paper: PMC11601949 (part 2 of 2)
Source: Rummagene, which extracts columns of genes from supplementary tables. Genes are given as human symbols even where the study used another organism, and not in the table's order.

Column: jciinsight-9-172978-s024.xlsx-filtered-Symbol
Genes (2446): COPG1, MMP15, SLC37A4, GJA4, ART3, COL23A1, ACADSB, SELENOM, ITGA5, CALM2, TNFAIP6, ARHGAP25, ZNF395, PILRB, ARHGEF17, KCNN3, INSM1, PLA2G10, CSRP2, MUC5B, RNF14, PTGR1, CASP6, MT1M, PAPSS2, FCN1, COL1A1, CDX2, FGFR2, CHIT1, TNFRSF10C, SRD5A3, ZNF664, HNF4A, WARS1, MOGAT2, F2R, HADHA, MFNG, MAPK13, HAVCR1, AFDN, PLA2G2D, WNT5A, CEACAM7, PHC2, SRI, PLPBP, CAMK1D, SLC7A5, EGLN1, CCNJL, TM9SF3, CCDC88B, SLC1A4, CLSTN3, UBE2L6, MMP12, SEPHS2, ZNF468, EFCAB14, AGFG2, STAP2, NOS3, GPR176, CLDN1, GOLGA8B, GNA11, CLEC4E, RPS6KA6, EPHX2, USP30, CD300A, PDXDC1, C9orf152, DYRK2, DOCK2, VMO1, APPL1, EPB41L4B, FITM2, P2RX1, UPK3BL1, IGFBP7, TMEM192, TMEM127, GLB1L2, FCGR3A, B4GALNT2, RHPN1, RIPOR3, RNF183, LRRC1, GRAMD2B, CXCL5, GSTM4, PRRG2, SORT1, GNPTAB, C4A, PIGR, ST3GAL5, SPP1, SLC26A4, PBLD, RGP1, FRAT2, CLEC12A, CNN2, CYP2B6, AGAP9, CEP128, LCOR, CCNL2, KRTAP13-2, APBA1, SELENBP1, SPHK1, RHOQ, CCN1, PABPC1L, PPM1A, ZNF746, PHETA1, GDF15, RSRP1, ITLN1, ICAM1, FOXP3, TSPAN7, KITLG, COL15A1, GGTLC2, COL16A1, GHR, CASK, CYP2J2, TMEM45B, FRMD1, HES2, TNFRSF13C, CLDN3, ACOT11, EGR3, MFN2, ACAP1, TLCD4, ADAM10, SHD, CHGA, CDKL1, SBNO2, CALHM6, PTGIR, BRICD5, NOTCH4, TRPA1, VSIG10, EHBP1L1, MECOM, GJB1, JSRP1, FCRL5, GUCY1B1, ZNF613, AUTS2, PLCL2, TNIP3, LHFPL6, COL6A2, CRACDL, RBM6, ICAM2, ARHGEF12, SLC67A2, VAMP5, BRINP3, TNF, KDM4A, C1S, KCTD9, PGGT1B, SLC25A27, PHLPP2, CR1, MS4A8, ENTPD5, ATP9A, TNC, KLK10, KLK4, PATL2, TRIM40, PAPLN, THAP4, NFE2, CXCL2, INSC, GJA1, DYNLL2, SLC35D1, FPR1, ROCK2, UGT2B15, SLC26A2, FKBP10, UCK2, INTS6L, PGRMC1, ALDH18A1, TMEM254, TP53I11, PLEKHG3, PRRG4, FSIP1, RBPMS, RBM47, ACSL4, OCRL, PGGHG, PLVAP, MT1F, KCNK5, NXPE2, PROM2, SHC2, MBNL3, CHMP3, SLC39A5, ECH1, TPH1, MT-CO1, EDA, LFNG, ANXA1, MT-CO2, PHB1, NDUFS1, FGD3, PRRX1, SFRP2, RBP5, SUGP2, EFNA3, METRNL, PKP2, CAVIN3, TAF1C, DGUOK, POU2F2, TTLL6, LOXL1, PPP1R14D, MUC3A, EPCAM, PRKAR1B, LAMB2, SCG5, ZBTB7B, APPL2, ADGRG1, NGEF, OPN3, AOC1, GREM1, LGALS1, TMEM141, SNPH, SSTR1, RASGRP2, NBEAL1, SLC1A1, PHYH, TMIGD1, MT1X, SLC37A2, PRAC1, TESC, FER1L6, KRT17, MYZAP, HNMT, TDO2, MAN2C1, APLP2, IL11, RNLS, VCAN, PKIB, COX4I2, ACVR1C, INPP5J, IL18RAP, PIGS, IRF4, TIMP1, PLXNA3, BCAS1, OSBPL1A, SLC30A10, XK, APOBEC3B, PEX19, TMEM245, SLC39A11, ACSF2, CA12, ZNF692, NPTN, C9orf40, AVPI1, NRIP1, A1CF, GOT2, CDC14A, ITM2C, PRDM1, CFC1, PLAUR, CIITA, FGR, ENPP1, CMAS, ADCY9, CASP5, CACNA1A, CLDN2, LPCAT1, EVA1B, NEURL1, SERPINB3, PDPN, IZUMO4, RND1, ADAP1, ATP8B1, SAA1, APOL2, SERPING1, FABP1, VAV3, ERO1A, GUCA2B, ATP8B2, TGFB1, MT-ATP8, SYT17, BMAL2, OR2I1, C2CD4B, EPHX1, OLFM4, TUBB6, BST2, KIF1C, PRR5L, FABP2, PRUNE2, HOOK1, PCSK1N, SYT7, NAPEPLD, MARVELD3, GBP5, IGFLR1, TNFAIP8, ABAT, XPNPEP2, ARHGEF10L, ARHGAP44, COL4A1, GSR, NLRC5, PRSS3, CCL24, COX6C, MRPS9, PGCKA1, RPL36A, FJX1, CDH5, EPB41L5, RNF166, WSCD1, RIPOR2, ZFYVE9, DLD, MAGI3, CEP112, TINCR, RAB4A, ROBO1, SAA2, CCNG1, SLC41A2, PLCB2, GABBR1, MMP9, SOCS1, TOX3, TSPAN11, BKGD, AKR1C2, SLC2A10, SUSD3, XAF1, SIPA1L2, ACAT1, C1orf226, NET1, ENO3, NECTIN3, ORAI2, ADA, LEF1, CCDC69, PECAM1, ABLIM2, MAP3K8, SPRR1B, PPP1R1B, TGM2, DDC, KRT7, ADGRE2, GOT1, SPRED2, SERPINB7, NBPF1, NR4A1, SERPINB9, COL8A1, LAMA1, LMTK2, MT-ND4L, IL23A, SLC52A3, LIMD2, NFKBIZ, GBP4, PCDH20, PRKG2, RAMP3, MARVELD2, ZNF91, ERICH5, PTPRN2, TMEM9B, REP15, EPHB2, PHGDH, B3GNT2, ZNF219, HLA-G, FH, MAST3, SNX30, SPINT1, SLC25A37, AQP8, USP2, PAG1, PPARGC1A, CCL23, GHITM, MAVS, COX6A1, HOXD10, SPR, ISX, IKBIP, LTK, ARHGAP5, FAM168B, NAMPT, ADGRG5, SLAMF6, ANKRD44, C2, TSPAN32, MT-ATP6, FBXL14, GLTP, FAM47E-STBD1, SCIN, STYK1, CTLA4, FAM20C, ANGPTL4, EFNA4, TXNDC5, FGFR3, PLEKHO1, ACAA2, A1BG, CAPN9, MYO1F, ALAD, ACP5, NIPAL1, POF1B, CLCN2, ACO2, MIER1, S100A8, CYTIP, MAB21L3, MAML3, UHMK1, CPE, SAA4, HDC, VMA22, KLK15, ALDH5A1, TMEM98, RPS18, BGN, RASSF4, SLC22A4, LRRC75A, BARX2, RAB40B, AIFM3, IGSF6, FAM162A, PHLPP1, KLHL5, ATP2C2, TESK2, GALNT5, CPT1A, SULT1A1, DSP, SGK1, FPR2, OSM, MT1H, B3GNT3, SLC26A3, CEP70, APP, MICAL3, SDC4, PLXND1, ACADM, TGFA, AP3S2, EMID1, WNK2, NT5DC4, AK3, PIEZO1, TBC1D10C, PDZD8, CTSA, PPP1R18, SPMIP6, COL5A1, SLC22A5, CLASRP, C1R, SORBS1, EVI2B, APOBEC1, GRTP1, CISD3, SELPLG, OTOP2, NR4A2, NTN4, GAL3ST1, IL2RG, PCK1, ARF3, SEMA7A, SLC46A1, TRABD2A, NT5DC2, SLC25A23, LAMC3, SMARCD3, FADS2, TSC22D1, GSTM2, MAGI1, XYLT1, PFKFB3, PF4, PRELID3B, SLC25A20, PPP1R3B, REG3A, ANKFN1, ADAM33, LY96, ZNF844, RAB31, BZW2, LRRC26, HADHB, RPS6KA1, CD79B, LILRA5, HHLA2, PHLDA1, MYO1D, TXNIP, TTLL12, B3GALT1, MX2, SLC3A1, SEMA6D, KCNG1, NOTCH3, ADAMTS14, HNF4G, TSPAN6, C1QA, SCG2, DEPDC7, CCL2, SULF1, PRR15, C1orf162, CLEC11A, ENKUR, PIGN, MRPL35, PLSCR4, CXCL3, GPR84, IGSF8, IGL, CCL17, SAMD9L, MYO10, CSF2RB, CHMP4B, LILRB3, ZC3H12A, TNS2, PPM1L, LRRN2, RIMS4, PTPN7, NCF1, CLDN14, SERPINF1, BMP2K, RXFP4, PUM2, DOP1B, SLC25A34, ADAMTS10, DDAH2, MEOX2, CALCOCO2, DEFB4A, AGR3, MEI1, GLCCI1, AKAP5, NFKB2, PGM1, AEBP1, ERLN, ST3GAL1, NEDD9, LRATD1, S100A9, NDUFA10, PFKFB2, S100A11, SLC22A23, HPDL, RETNLB, SORL1, PATJ, HACL2, C3, CLRN3, IRF9, GPR158, PCBP3, HCAR3, KIFC2, MMP19, HCLS1, MST1, ERBB3, LOC102723407, REPIN1, CHMP5, LILRA6, AKR1C3, SLC35A1, SPRR3, MLXIP, CYP4F12, DIO3, HTN3, ANKRD13D, GCG, MT-CYB, IGLL5, PIK3R2, APOOL, FCGR3B, CA4, FAM53B, C1orf21, ELAPOR1, GIPR, USP54, GDNF, USH1C, RRN3, ADAMTS2, GUCA2A, LY6D, RHBDF2, LGALS2, CTHRC1, NAAA, RRAS2, PROK2, TMEM168, PPP1R36, MGAT4A, CD3D, PNKP, C2CD4A, ZNF704, ANPEP, MARCKS, DOLPP1, NTRK2, SH3RF1, UGT2B7, RETREG2, PSEN1, OSR1, STAB1, CHST6, CCL4L2, TLN2, TAMALIN, DLAT, SLC30A4, NPY4R, HES4, PANK3, BATF3, RAVER2, AXIN2, LMNTD1, CDC50B, SLC16A1, FAM193B, NBEAL2, ACAA1, EXPH5, COX5B, AGAP1, ERLIN1, NKTR, AKAP9, CD79A, CIPC, KIAA2013, RFLNA, DCN, POFUT1, NBPF8, STRADB, KLF4, ATP23, CXCR1, KCNJ2, CAPN5, IL21R, MS4A1, RPH3AL, NCEH1, KLHL24, SLC36A1, RNF185, SLC7A11, FADS1, ARHGAP42, COL6A3, SMPDL3B, RPS6KA4, PKHD1L1, KIF21A, MS4A12, GBA3, PALS1, STBD1, EIF4EBP3, MFSD6L, CCL13, CNNM4, ADIRF, COXFA4L3, LIME1, IL10RA, ATP13A4, RASAL3, IL17A, DHX30, KIF13B, XBP1, TRHDE, ABO, TSHR, CH25H, ZNF575, ASS1, KLF2, NTPCR, MGLL, RASEF, IL15RA, SDHD, WASL, ELOVL5, CEBPB, TLDC2, S100A14, DAAM1, ATAD1, LST1, CRYL1, LILRA2, FAM171A1, H1-0, PARP15, AIM2, TRIM29, ANXA13, DLC1, INS-IGF2, SLC13A2, BLCAP, PDK1, GAB1, DHRS11, ANKS4B, KLHL17, ATP1A1, HNRNPU, COL27A1, CD274, ADAMTS4, VIPR1, EHHADH, CRACD, BTN2A2, GABRA2, ZDHHC7, PRR16, PCTP, SEMA4A, NFE2L1, FBN1, ATXN7L3B, NHSL3, SP140, CPT1B, MDFI, ZNF350, TMT1B, ALKBH7, IFI30, CFAP119, LMBRD1, OSMR, NUAK2, SRPX2, RGS5, ICOS, AKAP7, ARHGAP9, SELENOP, OTUD7B, LRRC31, ITIH4, ITGA8, IDO1, MAP7, RASD1, UGP2, SCAP, ZNF703, HOXA7, NDRG1, CDH3, LPIN1, VTA1, ITPKA, UQCRC2, GOLM1, PTPRCAP, ZNF57, COBL, NPAS4, HGF, NRG1, FDX1, DTX3, MFAP2, EHD2, GZMB, TMCO1, ANKRD40CL, CD300E, CLDN4, SELL, ARHGEF35, TMEM132A, CCDC196, GNLY, FCAR, PDK4, GGT6, MPZL3, SOX18, HSPA1B, SH3D19, SH2B2, LAMTOR4, PGAP3, PSCA, GPR183, PGF, SLC17A4, UGT1A1, RELL1, GPX8, CCDC47, TMEM200A, UGT2B17, ZFC3H1, DNAAF1, CNNM2, NHEJ1, PLAU, BEST2, HSF4, PTK6, NALF1, MT-ND3, EPB41, CD164, FSCN1, ETFB, PLCB4, VAV2, NXPE3, ANGPTL2, SAA2-SAA4, ST14, GPD1L, TNNC2, CIBAR2, IHH, FRRS1, TM4SF1, NUDT12, TOB1, EPN3, LRRC32, ATP5PB, CCR1, SPRR2A, NDUFA1, PDK2, GNG12, DOK3, HK3, WIPF2, PDHA1, CPNE2, BDH1, AP1AR, CXCL11, RETSAT, ALPI, ACER2, SPTLC2, CXCL13, SUCLG1, CXCL6, FOXF1, SLC17A9, BCL2L14, PCSK6, FAM8A1, IL13RA2, CD2AP, TNFRSF21, DOC2B, DNAJC11, TMEM156, B4GALNT3, GLOD4, PLXDC1, GYPC, CANT1, ADM, AP1M2, CATSPERB, ZNF768, FAM3C, BACE2, CENPT, IGFBP6, PNRC2, CARMIL2, AGER, NANS, EDN3, ACSS2, PDE4B, LYPD5, KNTC1, CCNL1, CLCA1, CES2, MANSC1, UBA7, SEMA4G, NEIL1, SGK2, APOL3, HTRA1, COL3A1, UGT8, CYCS, UBD, TSPAN12, TNFRSF6B, PLEKHM3, OAS2, SLA, RBP4, L1TD1, DUSP16, PCDH1, MDGA1, TSPAN15, CPT2, NR2F1, CYP3A4, CLSTN1, KIF5C, CRISPLD2, ITGAM, DUSP5, COL18A1, LGR6, EFHC1, HNF1B, HOXB2, CAMK2D, CXCL1, PDGFRB, SLC4A11, PTGR3, CNTN3, CDH11, PTPRO, KCTD12, KRAS, PLA2G7, MYO1G, DEFB4B, CRB3, TMEM253, RASA4B, MCOLN2, PLEK, PLLP, MRPS35, C1orf115, SCPEP1, CPTP, FGF7, BEND7, ARHGDIB, EVL, TNFAIP2, VWF, FSTL3, NUDT4, MZB1, P2RY1, CFTR, TLR2, DDR1, TTC9, RBP2, CRACR2A, GLRA2, MAD2L2, KCNJ15, P2RX5, SLC16A9, VANGL2, HCST, SYBU, BIRC3, MT1E, SLFN11, TMED6, TMEM45A, SLC28A2, NMT2, CCL20, FAHD1, CHAD, WLS, TTR, COL5A2, PTGR2, NR1I2, FCGR1A, LARS2, COA7, NEURL1B, DCTPP1, GUCY2C, CHI3L2, AP5M1, CTDSPL, TOM1L1, ADGRA3, NEO1, CHRNA1, MXI1, CEMIP, FOXA2, CCL11, SLC11A1, KIFC3, TRAF3IP3, ABCB1, NEU4, SEMA3C, F3, IGFBP5, MAST2, SPPL2A, SFXN3, SLCO4A1, CADM1, PDLIM7, PCED1B, HACD2, LTBP2, FEV, HLA-DOB, ENDOD1, CRAT, CHST2, LCN15, DUOXA2, ANKMY2, HMGCS2, PCSK9, GALNT12, CCN4, EDIL3, RGL4, TMEM238L, OAT, ABCA12, IFITM3, CORO1A, RALBP1, PDZK1, BMPR1A, CHMP4C, ASAP2, DERL3, RAC2, GOLPH3L, HIF1A, PRR15L, PAK4, APOBEC3A, TCEA3, MYO1A, DAO, PDLIM4, SPNS2, GPRIN2, SPATA6L, ATP5MC1, QPRT, RNF125, SERPINB4, OPA1, UQCRFS1, ACAD11, IFFO1, S100A3, ERGIC1, MBOAT1, LILRB2, SPARC, PTPRK, RNF11, CAT, IL17REL, CHP1, RIPOR1, SCARB2, BPNT1, CFB, LARGE1, ALDOB, UNG, SLAMF1, HLA-DMA, PLS1, ADCY6, ZNRF3, SAMD13, FOXQ1, NNT, GRINA, COL9A3, GJB2, CYTH4, TFPI2, FEZ1, EIF4E3, NOS2, KIAA1755, CXCL10, ATPAF1, CAPN13, PTGDR, CDC25B, GPRC5C, THSD4, ANKH, GPR39, CLDN23, PLCD3, TMEM158, FTH1, IRF7, HDAC11, PNPLA4, SYTL1, THEMIS2, H3C10, PRAP1, FAM151A, SMAD5, CRELD2, AHCYL2, SPON2, IGSF3, USP10, AGL, SNAI1, GLRX, SH3BGRL2, MNX1, RAPGEF3, ST6GALNAC6, FBXL17, FAM3B, PITPNC1, TPSG1, BCAR3, PLCD1, ARV1, CSF2, ARSK, SMIM14, TMEM231, BHLHA15, CLK1, GOLGA8A, SERINC2, MAGED4B, SGIP1, SLC35G1, PRADC1, EMILIN1, TUBGCP6, TMEM220, MKRN1, HOXA13, SRM, LRP6, FMNL1, SMIM22, MT-CO3, MT-ND4, FAM177A1, RNF138, ALPL, CA2, PRUNE1, KLK1, SIPA1L3, GLOD5, TGOLN2, SRRM2, MLKL, MARK2, IDH3A, RCHY1, OGN, CFP, HAPLN3, FLNA, FBXO34, DHRS3, JUN, SLC25A5, NT5E, CREB3L3, KRT8, CHRNA7, LEFTY1, LRIG3, CSF3R, HDAC7, MSC, RGCC, LGALS3, UNC5CL, HSD11B1, CPXM1, FAM110C, MEF2B, MOCS1, PI3, ADGRG3, TMCC3, STEAP3, FILIP1L, UGT1A8, DUOXA1, TMEM38B, FCGR2C, VPS4B, MAL2, PYHIN1, MSTO1, PPP2R5E, FDCSP, CLIP2, WFDC2, EVA1A, HSD11B2, ZFP91, ALDH1A1, AKR1B10, ATP12A, TNFRSF11A, FOXA1, SPECC1L, HEPH, PCED1A, GDE1, DEFA5, RAPGEFL1, PBX4, ACSM3, IFI44, SNX4, KLHL8, G0S2, NFIX, ABL1, STAT4, COX5A, FIBIN, ARPIN, PLEKHN1, EFEMP2, REC8, CSF3, SPMIP10, BCAT2, MFHAS1, NDFIP2, TMEM63C, FCER1G, NR2F6, LPAR5, SI, CASP10, SMPD3, SOWAHB, MMP25, HSPG2, ATP5F1A, MXRA5, LRRCC1, IFITM1, FCGR2A, VIL1, STK39, ADAMTS9, PRDX6, CERS6, TMEM131, MPST, LRRC19, BTBD3, FOXP2, STEAP4, VILL, PDCD4, EBI3, CHDH, ZNRF2, SERPINA3, FBXL3, MPZL2, HAGHL, TAGAP, TMPRSS4, PIK3CD, MMUT, NLGN2, KDR, PJA2, MLLT3, PSTPIP1, TRIB2, ECHS1, SLC35A3, SLC39A14, LILRA1, SNCAIP, EGFL7, C4BPA, FOXN3, KCND3, TFEC, PARVG, MYEOV, ADGRF1, MTCL1, MAPK12, TMEM59, CDKN2B, SAMSN1, TMEM171, TEX11, COL4A2, MAOA, IL7R, CASP1, PIBF1, FKBP11, TPRN, APOL1, RSBN1, FGD2, ST6GAL2, GLDN, ITGB2, NEUROD1, LY6E, IYD, PID1, MYB, WAS, DEFA6, GRAMD4, NAALADL1, CST7, PRELID2, SYDE1, TMEM71, ABCA7, ADCY4, ZBED1, F2RL2, PLEKHO2, SCG3, DPP7, CS, ABHD3, LGALSL, MCAM, HTRA3, MCEMP1, ECM1, PRRX2, GIPC2, TRIM2, MROH6, DNAJC22, PPP2R3A, PAQR8, KRT6A, ENTPD8, ABRACL, SPAG4, SEMA4D, HERC3, ZNF124, RAB24, FAM3D, PML, ABCG2, GPA33, NEDD4L, MATN2, REG1A, LCAT, JAK3, CD22, KIAA1671, ZER1, BRI3BP, COL7A1, IL1R2, TUBAL3, MAZ, ABHD12B, LGALS4, PHGR1, TSPYL2, GEM, TFCP2L1, HOXB7, MMP1, CSTA, TRIM22, ADCK2, VSIG2, B3GALT5, SLC6A20, NIPSNAP2, UGT2A3, PLCE1, ZAP70, NR5A2, S1PR4, TLE2, FRYL, ATP7B, SST, NHERF1, CRYBA2, CDH1, EHF, RBM24, RNF43, DNM1, RGL2, RUNDC3B, LIPH, FRK, PIWIL2, OVOL2, TTLL3, RNF128, CD55, TEX2, RGMB, MKNK2, HOXB13, LAMP5, SLC15A3, COL1A2, MMP10, APOBR, CHMP1B, ETFDH, CXCL9, CCDC85C, ACOT13, TPMT, CCL3, CDK5RAP3, NDUFB9, NHSL1, DOK2, PRPS2, ZBTB7C, PXMP2, OLFML2B, BCL6, SLC20A2, ECI1, HRCT1, MAL, FADS3, CCL21, ELL3, CES3, HCAR2, SEMA5A, TM9SF2, UGDH, IQGAP2, H2AC13, CKB, ATP5PO, LOC102724971, MYLIP, BTBD9, ANGPT2, P2RY6, TSHZ1, SLC51B, PLCG2, TMEM204, LAIR1, GAL3ST4, ADGRL4, SLAMF7, PKDCC, CYGB, MEF2D, TSPAN3, ERBB2, CXADR, PINK1, CHAC1, RNF152, SOAT1, SLC44A3, VAMP1, KIF5B, DHX32, ASB13, NUDT7, AAMDC, CFI, LRRC66, LTB4R, ARHGEF1, RTEL1, AGPAT4, CERCAM, CHST5, BASP1, PNKD, HADH, ARRB1, SHROOM3, CHN2, MUC20, DAZAP2, OCLN, CD177, ETHE1, SLC38A5, SLC35F2, SRGN, MMP2, ADH1C, CAMK2N1, TINAG, BHLHE40, CCL22, PTGDS, ADH6, CD74, GAL3ST2, ABCD3, BNIP5, TMEM38A, NARS1, TUBG2, PLA2G12B, ATP5F1B, MEP1A, FHL2, PLEKHG6, PTPRR, TCIRG1, SLC19A3, IL1A, ARHGAP4, PRKAR2A, C4BPB, RAB11FIP4, ADGRG6, MTM1, LENG8, ACKR2, MT1G, CHP2, HCK, KRCC1, AQP11, NID1, ASPG, C19orf33, SLC6A19, STRIP2, ENG, CDK20, PTPRD, FLT3LG, ACVR2A, CYB5B, TMC8, TMEM87B, COXFA4L2, SCAMP3, FOXO4, EPS8L1, TRPM6, PECR, VDR, SULT1A2, SOWAHA, ABCG1, LNX2, DMTN, ARSD, IL6, BOC, RELT, SPI1, ACVR1B, PNOC, NRARP, PDCD1, SMPDL3A, DPP4, ABHD17C, ZNF69, FHIP1A, TMEM135, PAFAH2, UNC5B, MGP, SPON1, MAPK8IP3, PDE3A, CTSS, MASP1, FAP, PPM1B, CYRIA, C11orf52, PLAT, PLK3, PANK1, TIPE3, TMEM144, S100A7, LUM, PRODH, UCN3, SMAD7, SEMA6A, CTH, ACOX1, PTP4A1, UNC45A, MT3, PTP4A3, C4B, SMOX, PYY, CAPN2, EAPP, CPM, SPATA2, MILR1, NLRP1, SPTLC1, SELE, S100A12, PRAC2, PEX7, FSTL1, C5AR1, TUBB3, PCYOX1, NDRG2, TRO, CBLC, VEGFA, VSIG1, OGT, CRIP2, PDE6A, OTULINL, TNNC1, CCL15, SNX7, GLIPR2, CCDC126, RGS16, RAB17, MICAL2, OAF, PRLR, STX3, DAPP1, CASD1, TRAF1, B3GNT7, ZNF675, MEOX1, RGS19, TTC38, CDHR5, HSPA6, TPM3, BCL3, IL1RN, INHBA, SERPINB5, SCN9A, TMC4, MADCAM1, LAG3, GALNT3, EPN1, BRPF3, GSTA1, DPP10, AZGP1, SCGB2A1, ANO10, NFATC4, ZBTB32, GNAQ, FN3K, FZD8, HOXD13, ZSWIM5, A4GALT, KCTD17, SELP, ECSCR, DENND11, LIMA1, CPZ, B3GNT8, B4GALT5, GPD2, SLC39A8, PAN2, RAB11FIP1, XPC, TYROBP, IGDCC4, NCF4, SMIM5, LRP8, ENO2, TMEM82, GPBP1L1, SCNN1B, KLF3, KRTCAP3, HES1, TNFRSF17, REG4, RBMS1, KLF5, CAB39, HINT3, FRZB, BTBD19, THRA, ACSL5, RXRA, IRF6, DDAH1, CACFD1, GGT5, CDC42BPG, IFT57, ATP1B3, AGAP6, CLEC7A, DUOX2, ISG20, BTNL8, ST6GALNAC1, PCOLCE, SPINK4, IGF2BP2, PAQR5, CPNE5, B3GNT6, DGCR2, TTLL5, LAT, COL6A1, HNF1A, SASH3, MYORG, SYTL2, STK36, LILRB1, BEX1, EIF4E2, GOLIM4, LCP2, DMBT1, SLC2A3, TBC1D3L, PARM1, TMEM255B, ACADS, TMEM164, CD9, BSG, LRRC17, EPB41L3, PIP5K1B, CWH43, HSD3B2, COX4I1, DYSF, GATA6, TMEM63B, HBA1, ELF4, CPA6, P3H1, FCRL2, RMND5A, NCF2, PDZK1IP1, TEF, GIPC1, GALNT7, CARNS1, ZKSCAN1, TPRG1L, ADAMTSL4, GPR4, ACAP3, PLXNA2, FAM167B, CYP27A1, GAL, ENTPD1, CHRD, CMTM4, SLC60A1, PSMB9, STAG3, SEC31B, ATOH1, RIPK4, WNK4, FOSL1, BCL2A1, HS3ST6, PTPRF, ARL6IP1, MXRA8, TGFBI, CNGA1, RNF5, ZBP1, ATP5MC3, PADI2, IFNAR2, CYC1, ITGAL, VASN, HSD17B2, C11orf96, ITGAX, P2RY13, OXR1, CBLN3, LNPK, PGAP4, FBXO44, AGT, TTC39A, CXCL8, DAB2IP, COL12A1, VNN1, PNLIPRP2, PTPN21, SLC4A4, ACY1, PRSS2, SLC12A4, RIMKLA, MGAT4B, GPR15LG, ANO5, AMN, THY1, FHL3, DSG2, MMP23B, FNIP2, IDH1, C1orf210, CYP2W1, CSGALNACT2, NCOA4, STOM, PPARG, ESRP1, SLC30A1, ALOX5, GRK5, BTNL3, TNFSF13B, TBX2, SNX13, MANF, VSTM2A, IL4I1, CDS1, H2AC18, HSH2D, CD19, HSD17B11, PLEKHS1, PYGB, IRAK3, PLEKHG2, PXDN, MPND, TXN, IFITM2, TREM1, PEX11A, TMEM236, ROBO4, AMACR, FAM47E, PILRA, MIGA1, STX11, SPINT2, HEPACAM2, NICOL1, PIM2, IMPA2, HOXD12, DEPTOR, TRIM36, TLR3, BRCC3, RIOK3, TMEM72, NR3C2, AFG3L2, FZD5, FXYD3, MGST3, GUCY1A1, RNASE1, FOXD2, EXOC3L4, PLEKHA6, CHGB, BAMBI, CLEC4A, APOBEC3C, ALDH1A2, CLC, HOXB9, ACBD5, IMMT, ARGLU1, RNF213, ANK3, FCGRT, AQP9, CST3, TNFRSF18, PPARGC1B, SLC27A2, MFSD2A, NUDT4B, RASSF10, PTGES, CAPN8, CDH17, GDPD2, MT1A, LTB, SLC25A24, MIER3, GNE, RFTN1, FAM234A, RPS3A, DENND3, TRAK2, IL1R1, RHOU, PTPRT, MUC4, ARHGAP35, NFKBID, KRT20, STK38L, ANKRD9, NXPE1, RMDN2, DEGS2, SUMF1, CCDC3, FAM25C, RHBDL2, HSDL2, CTSK, PTGS2, UNC13D, RETREG1, SCP2, AKAP1, COL5A3, ZDHHC23, SLC9A2, KLHL23, CHST11, FAM163B, CNKSR3, CD38, SIGLEC10, SECTM1, C19orf38, PRSS22, ADAM8, HR, ARHGAP32, PRSS1, WDR90, PRAG1, POU2AF1, SIAE, MFGE8, GBP1, MPC2, IL1B, SLC35D2, BATF, MAP3K12, C1QTNF5, SYNC, BLVRA, MB, REG1B, THRB, RPL3, GALM, TTPA, RFLNB, NNMT, PEX26, TST, SYNE2, DENND4C, SLAMF8, PRKACB, STC1, SACK1B, DRAM1, DNMBP, GABRE, PPP1CB, LCN2, CHRDL2, CFDP1, AGPAT3, IL12RB1, ARID5A, PCK2, DOK4, ATG16L2, DEFB1, PSAT1, CD27, EMP3, DTX4, LETM1, NUDT15, TYMP, PROS1, ZG16, ALDH6A1, CMBL, MYOCOS, CHST15, TOMM70, TMEM170A, EDN2, SYTL4, CLEC2D, IL2RA, CLCN3, CIMAP1B, DNAI4, FCRL1, GPSM3, NABP1, SAP25, MMP7, DSC2, ENAM, CXCR2, DERA, SLC6A6, KLHL6, ELOVL7, CGN, CD72, RORC, SIX5, RHOH, MACIR, IGSF9, RAB34, CPB1, STARD10, AQP7, CCL4, PMM1, SULT1B1, SNX15, CEBPA, HMGCL, NXPE4, CDX1, NAT2, BEST4, DENND1C, ILDR1, MT-ND5, ITLN2, CNTFR, LAX1, OSBPL3, PIK3R1, INSL5, KRT6B, SEMA5B, BMP3, EPB41L1, HCCS, SYT13, LCLAT1, BTG3, ATE1, SORBS3, OVOL1, ESPN, APOBEC3G, SERINC5, LAMP3, CD248, NUDT9, GNA15, ADPRHL1, THBD, ENTPD2, FCN3, TIMP3, PACSIN2, TM6SF2, CYP2S1, CA1, SPAG16, CMTM7, SAMD11, LOXL2, FFAR2, NMNAT3, MGAT5, LAMA4, ADD3, TMEM37, SNX20, PTPRS, ADAM19, MRC2, FAM20A, GCNT1, ADGRF5, DMAC2L, CXCL17, VLDLR, PDSS2, TNFRSF12A, C2orf72, NKG7, TMEM212, HLA-DMB, NIPAL3, STAT2, CFAP36, SLC39A2, MPP7, GMFG, HPGD, FAM117B, ELL2, UBL3, XYLB, CLDN8, SUCLG2, ESRRA, AUH, UGT1A10, CHKB, NDUFA5, LAMA5, HMGN5, AP3M2, B4GALT4, ZBTB10, CSAD, TMT1A, NPIPB15, HMGA2, RDH5, LPCAT3, PNISR, SETD9, LIPG, ERMP1, EFNA1, UQCRC1, LRRFIP2, TNFRSF4, CMTM2, F2RL1, SORBS2, RAMP2, SOCS3, CD40, LILRB4, GPR160, SATB2, GPR162, CBR3, SACK1A, NBR1, MLEC, FMN2, MMP28, KDF1, CD44, SGPP2, RAP1GAP, HOXD11, EAF2, TCN1, LGR4, CD300LF, MMP3, PARVB, IARS2, NCOA7, KBTBD11, DBT, MNDA, MOB3B, LSR, SACK1E, EIF4EBP2, ENTREP2, VNN2, EDNRA, CHPT1, MAP4K1, SIRPB1, ACOT8, STMN3, GRHL2, SLC17A5, FMO5, TDP2, CDHR1, CTSC, PTAFR, CD53, ZNF217, SERF1B, CLYBL, SERPINE1, KIF16B, GMCL1, NIPSNAP3A, MAP3K6, WDFY4, GGH, EDN1, CTNND1, SLC44A1, TRPV2, TMEM163, CHI3L1, CEACAM4, PLEKHB2, PIGZ, ATP2B1, CHCHD10, KYNU, SUCLA2, MAPK11, BTK, HIGD1A, TM4SF5, ERLIN2, CDC42EP2, SIGLEC12, GMFB, GFPT1, LDHD, PIF1, SLC6A14, PWWP2B, IL20RA, FMO4, XKR9, CCL19, CKMT1B, TYK2, GCOM1, CLEC2B, LYPD8, CA7, ITPK1, PER3, SCGN, MME
